Paper: PMC9113946
Source: Rummagene, which extracts columns of genes from supplementary tables. Genes are given as human symbols even where the study used another organism, and not in the table's order.

Column: LSA-2021-01235_TableS2.xlsx-Sheet1-Regulon
Genes (920): L3MBTL3, ZFP3, CREBL2, HNRNPAB, BATF2, HOXA2, CREBRF, FOXO4, PTTG1, CDX1, NFIB, GZF1, ZNF446, NPAS3, AKNA, ARID5B, GPBP1, FOXC1, ZNF484, ZSCAN2, ZNF501, FOXJ3, SUB1, SIX4, ZKSCAN8, ST18, KLF11, ZNF461, ZNF761, ZNF140, ATF6B, ARID3A, MAFB, KLF8, TAL1, TRIM22, SOX2, POU3F1, SUPT4H1, ETV5, FOXD3, NR3C2, TSC22D2, GLI3, CNOT8, ZNF518B, ZNF624, ZNF239, L3MBTL4, ESRRB, PPARD, TLX1, ZNF577, RFX1, ZNF750, SNAPC2, DACH2, FOXJ2, MYOCD, CBFB, TAF9B, ZNF836, L3MBTL1, TFAP2A, TAF1, MTA1, NR2C2, MNX1, GMEB1, ZNF350, HNF1A, ZKSCAN1, KDM5A, TSHZ1, IKZF1, MXD1, ZNF284, REST, FLI1, ZSCAN32, NFKB1, ZNF93, ZMYM3, NKX6-1, CDC5L, CIRSR, PBX1, ZNF500, SCAND3, SP1, MEF2B, RORC, TFAP4, TFDP2, TEAD4, GATA2, KLF4, PHTF1, ZNF765, RUNX3, ZNF41, YY1, MESP1, ETV1, VGLL2, CC2D1B, HOXD13, TADA3, CBFA2T2, ZNF879, ZHX2, SRF, E2F4, BMAL2, ZNF267, ZNF668, AATF, TEAD1, ZNF606, GRHL2, GSC, ZNF3, NR2F6, TAF10, TCF3, RXRA, UBN1, NOTCH1, ZNF774, MYCL, KLF3, MYT1, MIDEAS, HOXA10, ZMYM6, ZNF215, ZNF655, HIVEP1, SUPT6H, DMBX1, ZNF681, TRERF1, SNAI2, MYNN, ID1, CREB3L4, BACH2, ZNF623, SMAD7, HOXB5, NFIC, VAX2, GTF2H3, CGGBP1, TCF7L1, ATF2, TCF21, IRF8, ETV4, SIN3A, RUNX1T1, NR1D2, ZNF717, POU5F1B, HSF1, TFDP1, GTF2I, HMGB1, BUD31, SIX2, BCL6, HOXB8, TFEC, ZNF821, NFXL1, ZSCAN12, SMAD2, NFYB, BARX2, ZNF28, SP2, BMAL1, ZHX3, TBX3, ZBTB7A, ZNF275, SOX17, ZNF493, KLF1, KDM1A, ZNF391, ZKSCAN3, ZMYM2, TBX19, CEBPG, ZNF701, NR3C1, QRICH1, CLOCK, PBX4, ARNT, ZSCAN22, ZNF699, SMAD5, MEIS1, NRF1, PRDM1, ZC3H8, TFE3, HSF4, PLSCR1, BTBD8, HDAC1, KLF9, GPBP1L1, PCGF2, FOXJ1, ZNF334, SNAI1, PCBP3, HOXA6, NFAT5, EHF, TP73, VSX1, TCF7L2, TP53, SMAD9, ZNF565, SOX15, HOXD10, TEAD3, EGR3, CEBPE, TAF1L, NR1I2, TEAD2, TWIST1, PA2G4, IKZF2, TCF19, MEF2C, TBX6, GLI1, RFXANK, PURB, TAF7, ZNF518A, LMO2, NKX2-1, SKIL, EPAS1, HNF4G, ZNF148, FOXN3, IRF5, RNF4, IRF7, ZNF16, ZNF358, YEATS4, NR2F2, LEF1, FOXO1, YBX1, GABPB1, ZNF658, ZNF133, FOXI3, IRF4, ZMYM4, ZNF672, ZNF90, STAT5A, KLF5, NME2, HSF2, ZNF444, TAF1B, EP300, TSHZ3, NR4A3, TAF5, ZBTB7B, FOXD1, ATF1, ZNF2, ZBED1, NR1I3, ZFP2, UBP1, ZNF585B, POU3F2, ZNF300, MYRF, RXRG, PAX5, SLC2A4RG, PLAGL1, ZNF317, ZBTB48, FOXF1, SP140, ZNF91, ZNF567, HNF1B, MITF, ZNF396, SCAND1, SCMH1, ZNF664, HIF1A, CITED1, NFKB2, SCX, EN1, ZNF536, ERF, POU2F3, ZNF134, THAP12, KLF13, MYF5, HOXA5, TSHZ2, ZNF345, MYEF2, ZNF251, CUX2, E2F2, ASCL2, TRPS1, ARNT2, SOX8, ETV3, DMTF1, KMT2A, USF2, E2F6, OTX1, HOXC11, ZNF813, ZBTB14, ZSCAN31, TCEAL1, NKX2-8, KLF6, PCBP1, ZNF831, MTA3, RFX2, ZNF26, ZNF182, GTF2IRD2B, CTBP1, ZRANB2, BLZF1, HOXA7, MTF1, ZHX1, ZFHX3, MYC, SOX11, RARA, POU2F2, ZNF202, ZNF19, ZFP90, MSX1, CBL, BHLHE22, XBP1, NFX1, SP4, ONECUT1, FOXF2, E2F5, E2F8, SP7, PHB1, TCF12, KCNIP3, ZNF138, ZNF780B, ETV2, MYBL2, HES2, FOXP2, IKZF3, TRIM28, OTX2, FOXR2, EGR2, ZNF283, SSBP4, ZNF546, ZNF630, CBFA2T3, E2F1, ZXDA, HIF3A, MYPOP, MED1, ZKSCAN5, POU3F3, SOX9, SOX7, RBPJ, DEAF1, PHOX2A, KMT2B, CEBPD, FOXK1, NR1H3, NOCT, PGR, E2F3, ZNF235, ZNF74, NACC2, ZNF165, ZFP1, ZSCAN21, JAZF1, IRF2, ZFP37, GLI4, REL, TBX22, CREB5, NKX3-1, ZNF217, ZNF157, ZNF454, TAF4, MESP2, ZBED8, TCFL5, SLC30A9, PRDM5, IRF1, ZNFX1, IRF9, ZFPM1, NFIX, STAT2, HHEX, ZNF696, BACH1, ZNF571, CAMTA2, SATB1, ZNF525, RCAN1, ZNF83, PPARA, SOX1, TAF12, FOXA3, PHF5A, ZNF367, SP6, ZSCAN29, CTNNB1, DLX4, BHLHA15, AIRE, TXK, ZNF572, MIXL1, ZNF621, ZNF595, ARID4A, CREB3, HOXC13, ZNF354C, ZFPM2, PAX3, ELK4, ZSCAN25, ALX1, RCOR3, ETV6, TAF2, CREBBP, PHF1, ZNF611, HMG20A, RFX8, CEBPB, ZNF224, SPIC, ZNF189, BATF3, RCOR2, ZBTB17, HOXA3, LMX1B, CREM, KLF16, FUBP1, TAF6, ZNF660, HMX1, CAMTA1, NKX2-5, ZNF227, HES6, ZNF341, REXO4, SALL2, SPIB, ERG, MEF2A, NFE2L1, ZNF397, FOXE1, FOSL1, GLI2, HINFP, TGIF2, ZNF234, PRKN, DRAP1, KLF7, GBX2, JUND, GATA5, NFIL3, ZFAT, SMAD4, HOMEZ, NHLH2, MZF1, ZNF181, NR6A1, BTAF1, RFX5, ZNF81, ZNF782, PLAG1, IRF6, ZKSCAN7, IFI16, ELF3, RARB, MAFF, NR0B1, CREB3L1, VDR, ZNF354B, SMAD3, PITX1, PCGF6, TBX15, KLF17, TGIF1, ATF7, IRF3, GLIS1, GABPA, DDIT3, RELA, NFATC2, STAT6, THAP11, FOXS1, ZNF860, AFF1, LYL1, ZSCAN23, ZNF354A, SREBF1, ZBTB25, ZBED4, MGA, EOMES, MEOX1, ZKSCAN2, ZSCAN26, SPI1, ETV7, TAF9, DDN, ZNF287, SMAD6, ARID3B, ZSCAN16, BCL6B, ZNF420, SNAPC5, ZNF829, HES5, ZNF789, MEF2D, TP63, ZNF678, CSRNP3, ZBED8L, AEBP2, EPM2AIP1, OVOL2, SP3, HIC1, SCML1, NR2E3, ZNF573, ZXDC, ALX4, BCL11A, ELF2, DMRTC1B, CREB1, ZNF564, KLF12, GRHL1, TCF4, NFE2L2, NR1D1, ZGLP1, ZNF629, SALL1, ZNF75D, EBF3, ZNF92, SMAD1, PBX2, PBX3, BRD8, CSRNP1, FOXQ1, TBX2, TFAP2B, NUCKS1, ZFP14, CTCF, ZIC2, ZSCAN20, ZNF302, HSFX2, GRHL3, PURA, DLX6, TLX2, NR4A2, GTF2IRD1, CEBPZ, SOX10, ZNF496, ZNF628, TFAM, ZNF541, ZNF286A, JARID2, TBP, JDP2, CREB3L2, KLF2, CARF, FOXO3, NR2F1, HIVEP3, AHCTF1, GLMP, HEYL, ZNF121, ZNF33A, TCF15, RFX7, DMRTA1, ELF4, GATA3, MLX, ETS1, TADA2A, HESX1, BNC1, RORA, TAF5L, MLXIPL, NFYA, BATF, LHX6, ZNF37A, DLX2, FOXN1, ZNF250, THRB, TCF7, THRA, ZNF12, ZNF445, MAFK, ZNF43, RERE, ZNF23, RREB1, ESRRA, CNOT7, SIRT1, FOXM1, FOXN2, TLE4, ARHGAP35, ZNF45, GTF3C5, RFX3, MLLT10, KAT7, SOX4, FOSL2, TOX2, FOXH1, ZFP69B, ZNF146, ZNF770, TADA2B, DACH1, CEBPA, BCL11B, FOXC2, ZNF24, NRL, MEIS3, MEOX2, MSX2, HOXC5, GLIS2, JUNB, TFEB, VGLL1, GCFC2, RUNX1, CTCFL, NPAS2, ZNF383, TSC22D4, NPAS1, PROX1, HEY2, ZNF746, RAD21, ZNF449, ZNF7, E4F1, DBP, FOXD2, SIX6, ZNF281, RUNX2, SP5, HR, ZNF394, POU6F2, HMGA1, FOXP4, ELF5, KIAA1958, NFATC3, ZNF117, ZNF33B, MSC, HIVEP2, ZNF112, SOX18, ELF1, E2F7, NFIA, NFYC, GTF2IRD2, ZNF292, ZNF143, MNT, FOXA2, RFXAP, ZNF616, HMGA2, GTF2H4, STAT4, SOX13, NFATC1, USF1, PRRX2, TFCP2L1, ZNF436, SSBP2, SNAPC4, ZNF213, ZGPAT, MECOM, MAFG, ZNF268, ZEB1, NR1H2, DLX3, BCL3, ZFP36L1, ZNF85, ATF5, CC2D1A, ID3, ZBTB4, LHX2, SOX12, MAX, FOXN4, ZNF883, TFAP2C, NFATC4, CHCHD3, SNAI3, PLAGL2, HAND2, RFX4, PHF20, SOX6, FOXP1, ZNF226, ENO1, ATF6, CNBP, LBX1, TEF, ZNF641, ZBED5, AHR, FOXI1, SCML2, RXRB, NFE2, NFE2L3, RELB, ELK3, FOXL1, RB1, MECP2, KLHL6, SOX21, SREBF2, ZBTB35, ZMYM5, ZNF432, ZEB2, MLXIP, VGLL3, ZMYM1, STAT3, DLX5, OVOL1, ATOH8, UHRF1, HMGB2, HNRNPK, IKZF5, FOXK2, HLF, NR2C1, KDM5B, ETS2, TAF4B, ZFP30, SALL4, ZBED11, BHLHE41, MTA2, ZNF514, HSF5, KDM3A, ELK1, TAF13, EAF2, SOX5, TTF1, HIRA, TBX21, ZSCAN30, HOXB3, RCOR1, GFI1, HCFC1, ZKSCAN4, HLTF, ZNF780A, PATZ1, ZNF260, ZSCAN9, ATF4, TARDBP, STAT1, STAG1, ZNF543, FOXP3, ZNF225, GATAD2B, AFF4, ZNF254, GATAD1, ZNF18, POU6F1, RARG, TCF25, MYBL1, ZNF615, ONECUT2, CREBZF, TSC22D1, ESR1, ZNF322, STAT5B, PRDM2, ZNF219, GATAD2A, DMRT3, EBF2, KLF15, ZNF639, FUBP3, ZBTB38, OLIG2, SSBP3

Column: LSA-2021-01235_TableS4.docx-0-Gene_Symbol
Genes (43): DUSP5, DUSP2, PPP2R3C, PEA15, PPP2R1A, PPP2R5C, PPP2R5B, DUSP4, PPP2CA, PPP2R2B, DUSP16, DUSP14, PPP2R1B, PTPRR, SPRY1, DUSP1, PTPN7, DUSP26, DUSP7, RNF125, PPP2R3B, PPP2CB, SPRED2, SPRY2, PPP2R5E, PPP2R2C, PTPN18, PTPN11, PPP2R2D, PPP2R5D, PPP2R5A, STAG3, NF1, DUSP6, PTEN, DUSP8, DUSP10, PPP2R2A, PPP2R3A, SPRY4, USP28, DUSP9, STAG2
